Gene lists read by software from the paper's tables and supplementary files (Rummagene). Names were converted to human gene symbols, whatever the organism studied; row order is not kept.

Genes (6): CYP2C19, GNA11, MAP2K1, NTRK1, PTEN, UGT1A1
Column: DataSheet_1.docx-0-AKT1
Caption: Click here for additional data file

Genes (5): CYP2D6, GNAQ, MAP2K2, NTRK2, RAF1
Column: DataSheet_1.docx-0-ALK
Caption: Click here for additional data file

Genes (5): DPYD, GNAS, MDM2, NTRK3, RB1
Column: DataSheet_1.docx-0-AR
Caption: Click here for additional data file

Genes (5): EGFR, HRAS, MET, PALB2, RET
Column: DataSheet_1.docx-0-ARAF
Caption: Click here for additional data file

Genes (5): ERBB2, IDH1, MLH1, PDGFRA, ROS1
Column: DataSheet_1.docx-0-BCL2L11
Caption: Click here for additional data file

Genes (5): ERBB3, IDH2, MSH2, PDGFRB, SMO
Column: DataSheet_1.docx-0-BRAF
Caption: Click here for additional data file

Genes (5): ESR1, JAK2, MSH6, PIK3CA, STK11
Column: DataSheet_1.docx-0-BRCA1
Caption: Click here for additional data file

Genes (5): FGFR1, JAK3, MTOR, PMS2, TERT
Column: DataSheet_1.docx-0-BRCA2
Caption: Click here for additional data file

Genes (5): FGFR2, KIT, NRAS, POLD1, TP53
Column: DataSheet_1.docx-0-CDK4
Caption: Click here for additional data file

Genes (5): FGFR3, KRAS, NRG1, POLE, TPMT
Column: DataSheet_1.docx-0-CDKN2A
Caption: Click here for additional data file

Genes (6): CCND1, ERBB2, KDR, MTOR, POLE, TPMT
Column: DataSheet_1.docx-1-AKT1
Caption: Click here for additional data file

Genes (6): CD274, ERBB3, KIT, NF1, PTEN, TSC1
Column: DataSheet_1.docx-1-ALK
Caption: Click here for additional data file

Genes (6): CDK4, FBXW7, KRAS, NRAS, RAF1, TSC2
Column: DataSheet_1.docx-1-APC
Caption: Click here for additional data file

Genes (6): CDK6, FGF19, LRP1B, NTRK1, RET, UGT1A1
Column: DataSheet_1.docx-1-ARAF
Caption: Click here for additional data file

Genes (6): CDKN2A, FGFR1, MAP2K1, NTRK2, ROS1, VEGFA
Column: DataSheet_1.docx-1-ARID1A
Caption: Click here for additional data file

Genes (5): CTNNB1, FGFR2, MAP2K2, PDCD1LG2, SMAD4
Column: DataSheet_1.docx-1-ATM
Caption: Click here for additional data file

Genes (5): CYP2C19, FGFR3, MET, PDGFRA, SMO
Column: DataSheet_1.docx-1-BCL2L11
Caption: Click here for additional data file

Genes (5): DDR2, FLT3, MLH1, PIK3CA, SPTA1
Column: DataSheet_1.docx-1-BRAF
Caption: Click here for additional data file

Genes (5): DPYD, HRAS, MSH2, PMS2, STK11
Column: DataSheet_1.docx-1-BRCA1
Caption: Click here for additional data file

Genes (5): EGFR, JAK2, MSH6, POLD1, TP53
Column: DataSheet_1.docx-1-BRCA2
Caption: Click here for additional data file

Paper: PMC9132584
